Paper: PMC10509252
Source: Rummagene, which extracts columns of genes from supplementary tables. Genes are given as human symbols even where the study used another organism, and not in the table's order.

Column: 41598_2023_41443_MOESM1_ESM.xlsx-Supplemental_File_1-WBC4_126_marker_genes; 41598_2023_41443_MOESM1_ESM.xlsx-Supplemental_File_1-Unnamed_1
Caption: Supplementary Information
Genes (125): HES4, ORM2, CNTNAP3, ADORA3, NECAB2, IL1R2, OTX1, SLC2A9, SLAMF1, MME, CD1E, RTN1, CBS, PROK2, MYCL, SEMG1, HEY1, FPR3, PTGS2, CEACAM3, CXCR2, ELOVL3, RNASE3, GRAPL, CLEC9A, DEFA3, G0S2, GASK1B, ADM, EPX, VSIG4, LGALS2, SHTN1, ASGR2, SIT1, MYCT1, CD163, AQP9, FCGR3B, SLC46A2, LTF, HNMT, PRSS33, OLFM1, TJP3, KDF1, DEFA4, CD1B, EPHB1, SOX6, LYZ, ARG1, TMEM272, IL34, TAS2R40, SLPI, TNFAIP6, ID3, ANXA3, CYP1B1, WDR49, LGALS12, CCL23, TFF3, ABTB2, PLA2G7, AOC1, MYOF, MMP9, PITPNM3, CXCL1, TGM3, C12orf42, FXYD6, TWIST2, KAZN, TCN2, SLC29A1, KCNJ15, AJAP1, PID1, BTNL3, SIGLEC1, SLC1A3, CD36, STAB1, SIGLEC8, ALOX15, RXFP2, SPNS3, IDO1, IL17RC, NRG1, CD300E, BTLA, THBS4, GPBAR1, ALPL, ORM1, PHF24, TMIGD3, TMEM176B, CEBPE, CHI3L1, HES1, CYP4F3, ARHGEF10L, CPVL, GGTA1, PGM5, MARCO, CYP2S1, CXCL6, PRTN3, CLEC6A, KHDRBS3, VCAN, SIGLEC15, PRSS41, TRPC6, C4BPA, TDRD9, BMX, DRC1, ALDH1A1
